Paper: PMC10319806
Source: Rummagene, which extracts columns of genes from supplementary tables. Genes are given as human symbols even where the study used another organism, and not in the table's order.

Column: 42003_2023_4869_MOESM10_ESM.xlsx-Table_S14-Unnamed_1
Caption: bone tissue from human hip (iliac crest) biopsies and femoral head fragments (Supplementary Data **7**)  Supplementary Data 7
Genes (52): ADCY6, ATP6V1C1, AZIN1, BDNF, C1orf105, CCDC34, CCDC91, CDC42, COLEC10, CPED1, CREB3L1, CTTNBP2NL, DDX23, DGKZ, DMP1, EIF2B2, EN1, FGFRL1, GLRX3, IDUA, JAG1, LGR4, LRP4, LRP5, MAFB, MEPE, MLH3, MOV10, ODF1, PGAP6, PRKAG1, PRKAR1A, REEP5, RREB1, RSPO3, RUNX2, SMAD9, SMG6, SOST, SPARCL1, ST7L, SUPT3H, TCF7L1, TMEM263, TNFRSF11B, TNFSF11, WIPI1, WNT1, WNT16, WNT2B, WNT4, ZIC1

Column: 42003_2023_4869_MOESM2_ESM.pdf-2-Gene
Caption: We jointly analyzed data from 2**1**  Supplementary Information
Genes (16): ADCY6, BDNF, CCDC91, CPED1, DDX23, DGKZ, FGFRL1, IDUA, LGR4, LRP4, LRP5, PRKAG1, TNFRSF11B, TNFSF11, WIPI1, WNT16

Column: 42003_2023_4869_MOESM2_ESM.pdf-8-Gene_ID
Caption: We jointly analyzed data from 2**1**  Supplementary Information
Genes (17): CCDC34, CREB3L1, EN1, JAG1, KMT2D, LRP5, MAFB, MEPE, MOV10, RREB1, RSPO3, RUNX2, SOST, TCF7L1, TNFRSF11B, WNT1, WNT4

Column: 42003_2023_4869_MOESM2_ESM.pdf-8-Gene
Caption: We jointly analyzed data from 2**1**  Supplementary Information
Genes (16): CCDC34, CREB3L1, EN1, JAG1, LRP5, MAFB, MEPE, MOV10, RREB1, RSPO3, RUNX2, SOST, TCF7L1, TNFRSF11B, WNT1, WNT4

Column: 42003_2023_4869_MOESM2_ESM.pdf-14-Unnamed_2
Caption: We jointly analyzed data from 2**1**  Supplementary Information
Genes (5): CDC42, ING3, REEP5, RIC8A, ST7L

Column: 42003_2023_4869_MOESM2_ESM.pdf-16-LOCUS
Caption: We jointly analyzed data from 2**1**  Supplementary Information
Genes (14): CCDC91, CFAP221, DEPTOR, DNM3, FAM13A, KMT5B, LRIG2, MAT2A, POSTN, RIMS2, SMG6, SUPT3H, ZBTB40, ZNF366

Column: 42003_2023_4869_MOESM2_ESM.pdf-16-IMPLICATED_GENE
Caption: We jointly analyzed data from 2**1**  Supplementary Information
Genes (11): C1orf105, CTTNBP2NL, DMP1, ODF1, RUNX2, SMAD9, SMG6, SPARCL1, TCF7L1, WNT2B, WNT4
